Gene lists read by software from the paper's tables and supplementary files (Rummagene). Names were converted to human gene symbols, whatever the organism studied; row order is not kept.

Genes (30): RAF1, MCL1, BID, CYP3A4, DDIT3, TWIST2, PPP1R15A, VIM, BRAF, BAD, FAS, CRKL, RELA, BCL2L1, SNRPE, DOK1, KDR, DIABLO, ERN1, HSPA5, RPS6KB1, ATG5, BAX, HIF1A, KIT, CFLAR, AIFM1, ALDH1A1, BAK1, PDGFRB
Column: v1.xml-Table_1-Symbol

Paper: PMC6993136
